Paper: PMC4876453
Source: Rummagene, which extracts columns of genes from supplementary tables. Genes are given as human symbols even where the study used another organism, and not in the table's order.

Column: ncomms11589-s2.xlsx-MM_workingCopy-1_txt-Unnamed_0
Caption: Supplementary Data 1Mutation annotation file including cancer cell fraction estimates
Genes (181): TRIM55, CILK1, KRT16, TMPRSS11B, LRP1B, CD3G, SLC7A9, CRACD, DNAJB14, ACSL6, VWA3B, SMAD7, POSTN, CDCA4, TEX14, OR1S2, TET3, OR4C6, HSPA12A, EP300, LGI3, TNC, LLPH, SLC7A13, CHRNB2, BCHE, RPL19, TCAIM, LRIG2, NLGN1, OXTR, SNX16, IARS2, NFIB, RALGAPB, SEC14L1, SHMT1, OTX2, NPAS3, CD40, ASZ1, SIX2, C10orf90, PACS1, GLI2, COL11A1, NLRP4, NFE2L3, SORCS1, HMCN1, PPP1R26, CCDC185, ZC2HC1A, SEMA3E, PCLO, KALRN, C7, GLB1L2, HLA-F, ABHD5, SF3B1, VDAC1, MYO5B, TMEM144, CCND3, CPSF7, TSPAN12, BAZ2B, COL6A5, ANPEP, DMBX1, RELL1, CDC23, RPS15, DGKD, HOXC11, ARPP21, SBNO1, PCDHGC5, TMEM175, SEC63, OR5K3, KCTD9, RYR3, EGR2, PPP1R12B, DLG1, TP53, NUP98, EXT2, ASCC3, MRPL38, ABCG1, GCN1, LRRIQ4, LRRD1, TPR, PPP6R3, CALCRL, ATM, CNTNAP4, MSX2, ZMYM4, BPIFB4, COA6, ADGRF5, VAV3, ARHGAP42, PTGES2, CEP135, TNXB, ADAM9, PLCG2, ABCC1, DNASE2, ZFP36L2, NYAP2, RBM14, PAPPA, CXXC1, VPS13D, SCN5A, NID2, DGKA, UTF1, BNC2, CEP250, VTN, ERBB4, ZSCAN26, XPO1, EDEM2, PADI3, CNOT1, CARMIL1, NETO2, COL3A1, NRAS, MDGA2, ARHGEF28, FAT3, MC5R, RASGRF1, SHOX2, GRIK3, CDHR5, DSPP, RIMS1, CNTNAP5, BRAF, NID1, PDE6B, DCHS2, EEIG1, XKR6, EIF2A, ASB10, HECW2, BBS7, SCUBE2, PSME4, OR2J2, RESP18, CUBN, SPOCK3, ROBO1, ARL11, DPY19L2, TOLLIP, GPR108, DSG4, TRAPPC10, DHCR24, TGDS, STAMBPL1, TNFRSF21, RHBDL3, MYOF, DOCK1, FGFBP2, KRR1
